Source: Rummagene, which extracts columns of genes from supplementary tables. Genes are given as human symbols even where the study used another organism, and not in the table's order.

Genes (13): MT-ATP6 MT-ATP8 MT-CO1 MT-CO2 MT-CO3 MT-CYB MT-ND1 MT-ND2 MT-ND3 MT-ND4 MT-ND4L MT-ND5 MT-ND6
Column: ijms-26-07473.nxml-Table_3-Sequence

Paper: PMC12347178
